Gene lists read by software from the paper's tables and supplementary files (Rummagene). Names were converted to human gene symbols, whatever the organism studied; row order is not kept.

Genes (28): AAAS, ABCC5, AGR2, AHR, CDH1, CES2, DDX23, EIF2B5, EIF4G1, ELMO3, ERBB2, EVL, GALNS, GALNT6, GCN1, GRB7, GSE1, HOXC10, MBTPS1, MRM2, PCK2, PXN, TARBP2, THTPA, TINF2, TM9SF1, USP10, VPS4A
Column: ijo-51-04-1320.nxml--HUGO
Caption: ten genes. Chromosome 14 region contains seven genes and chromosome 16 contains 11 genes (**Table II**)  Differential amplified chromosome regions and genesEIF4G1ABCC5EIF2B5FTSJ2AHRAGR2U5-100KGALNT6TARBP2MGC11308AAASHOXC10SASPXNMGC5139GCN1L1THTPPCK2TM9SF1FLJ23338LOC51016TINF2RNB6CES2ELMO3CDH1VPS4ALOC64146RAP1MBTPS1USP10LOC51659KIAA0182GALNSGRB7ERBB2MGC9753

Paper: PMC5592866
